Gene lists read by software from the paper's tables and supplementary files (Rummagene). Names were converted to human gene symbols, whatever the organism studied; row order is not kept.

Genes (5): SNCA, GBA1, VPS35, LRRK2, CHCHD2
Column: NIHMS2031032-supplement-1.pdf-106-Unnamed_1

Paper: PMC11540104
